Source: Rummagene, which extracts columns of genes from supplementary tables. Genes are given as human symbols even where the study used another organism, and not in the table's order.

Genes (22): AOC2 ALDH7A1 ECHS1 ALDH2 EHHADH SRM CNDP1 ALDH9A1 MLYCD UPB1 HIBCH ALDH3A2 GAD1 AOC3 GAD2 DPYD SMS ALDH1B1 HADHA ABAT ACADM DPYS
Column: Table_1.xlsx-Table_S1-Unnamed_1
Caption: Specifically, we firstly obtained the gene lists reflecting these metabolic activities ( **Supplementary Table S1**)  Click here for additional data file

Genes (34): HADHA ACSM2A ALDH5A1 HMGCS2 AKR1B10 ALDH1B1 OXCT2 L2HGDH ACSM5 PDHA2 GAD1 BDH1 ACADS HMGCL PDHB AACS EHHADH HMGCS1 ALDH2 ALDH3A2 ACAT1 ALDH9A1 PDHA1 ECHS1 ACSM3 BDH2 ALDH7A1 ACSM1 HADH ABAT GAD2 ACAT2 ACSM4 OXCT1
Column: Table_1.xlsx-Table_S1-Unnamed_2
Caption: Specifically, we firstly obtained the gene lists reflecting these metabolic activities ( **Supplementary Table S1**)  Click here for additional data file

Genes (33): PLD2 PLPP1 PLA2G12A PLA2G3 LPCAT1 PLA2G2F PLA2G2C PLA2G4E PAFAH1B2 PLA2G12B PLA2G4A PAFAH1B1 PLA2G2E PLPP2 PLA2G6 LPCAT2 PLA2G1B PLA2G5 CHPT1 PAFAH2 AGPS PLA2G2A PLA2G4B JMJD7-PLA2G4B ENPP6 PLD1 PLPP3 PAFAH1B3 PLA2G10 PLA2G2D LPCAT4 PLA2G7 ENPP2
Column: Table_1.xlsx-Table_S1-Unnamed_3
Caption: Specifically, we firstly obtained the gene lists reflecting these metabolic activities ( **Supplementary Table S1**)  Click here for additional data file

Genes (42): ACSL4 CPT1C ALDH3A2 HADHB CPT1B HADH ADH7 GCDH EHHADH ADH4 ALDH1B1 ACAA1 ECHS1 ALDH9A1 ACOX1 ACADL ALDH7A1 ECI1 ACADSB ACADM ADH1A ACSL3 ADH6 ACADS ACSL1 ADH1C ACSL5 CPT1A ECI2 CPT2 ACSL6 ACAA2 CYP4A22 ALDH2 ACAT1 ADH5 ACAT2 ACADVL ACOX3 HADHA CYP4A11 ADH1B
Column: Table_1.xlsx-Table_S1-Unnamed_4
Caption: Specifically, we firstly obtained the gene lists reflecting these metabolic activities ( **Supplementary Table S1**)  Click here for additional data file

Genes (50): MGST1 RRM2B ANPEP GPX2 GGT7 RRM1 GSTA2 GSTT2 RRM2 GPX5 OPLAH GGT5 GPX3 LAP3 GPX1 GSTM4 GCLM GSTT1 GSTA5 ODC1 GPX4 IDH2 GPX6 GGT1 GSTZ1 GSS GSTM5 GSTO1 GSTM3 IDH1 GSTM2 MGST2 GGT6 GSTA3 GCLC GGCT SMS G6PD GSTA1 GSTA4 GSTP1 GPX7 GSR SRM GSTM1 GSTK1 PGD GSTO2 TXNDC12 MGST3
Column: Table_1.xlsx-Table_S1-Unnamed_5
Caption: Specifically, we firstly obtained the gene lists reflecting these metabolic activities ( **Supplementary Table S1**)  Click here for additional data file

Genes (49): AGPAT3 DGAT2 LIPF GK2 AGPAT4 LCLAT1 GPAT4 GLYCTK PNLIPRP1 PLPP3 GPAT3 AKR1B1 DGKG DGAT1 MGLL AKR1A1 DGKZ PLPP1 DGKH LIPG MBOAT1 LPL GPAM CEL PNLIPRP2 DGKD ALDH1B1 AWAT2 ALDH7A1 PNPLA3 DGKQ ALDH3A2 AGPAT1 ALDH9A1 AGK ALDH2 GK PNLIP AGPAT2 DGKB GLA DGKA DGKE PLPP2 MBOAT2 LIPC GPAT2 DGKI TKFC
Column: Table_1.xlsx-Table_S1-Unnamed_6
Caption: Specifically, we firstly obtained the gene lists reflecting these metabolic activities ( **Supplementary Table S1**)  Click here for additional data file

Genes (23): CA5B CA5A GLUD2 CA3 GLS GLUL CA8 AMT CA6 CA7 CTH CA2 CPS1 CA9 CA1 ASNS GLS2 CA12 CA4 CA13 GLUD1 CA14 HAL
Column: Table_1.xlsx-Table_S1-Unnamed_7
Caption: Specifically, we firstly obtained the gene lists reflecting these metabolic activities ( **Supplementary Table S1**)  Click here for additional data file

Genes (159): PDE9A NME4 ADCY3 PDE11A PAPSS2 NT5C1B ENPP1 ADCY1 PAICS PDE2A PDE1B ENPP3 NME6 NT5C3A NT5C POLR2L NME2 PDE6B PPAT NME3 POLR2J2 AK4 ENTPD1 NPR1 PFAS RRM2B DGUOK POLE3 ADSS2 NUDT5 POLR2J3 POLD3 FHIT ENTPD2 GUCY2C DCK POLR3G POLR2C PRPS2 POLA1 POLR1E AMPD2 GMPR2 AK2 ENTPD5 PAPSS1 POLA2 NME7 GUCY1A2 RRM1 ENTPD6 PDE1C PRPS1 PDE7A ADCY10 POLR3B PRPS1L1 POLD2 NME1-NME2 POLR2J NME1 XDH POLE2 POLR1D POLE ADCY9 ENTPD3 GUCY2D POLR3H PRUNE1 NME5 PDE5A NT5E NPR2 GMPS AK1 POLR1H PRIM1 POLD4 ALLC PDE4A POLD1 ADK NUDT9 POLR2H PNPT1 POLR1B POLR2A PDE10A IMPDH2 PDE6A PDE6C URAD POLR2F AMPD3 PDE3B PDE6H ATIC NT5C1A ADCY6 AK5 POLR3K POLR2I POLR3GL ENTPD4 PDE3A ADSL ADA POLR1A GMPR POLR3F PKM POLE4 PDE1A HPRT1 PDE6D POLR2G ADCY4 POLR3A POLR2K PDE6G PKLR PRIM2 GUCY1A1 PDE8B PNP ADSS1 POLR3C GUK1 POLR2E ITPA POLR2D ADCY8 POLR2B NUDT2 APRT POLR1C PDE4D PDE8A ADCY2 IMPDH1 ENTPD8 NT5C2 RRM2 PDE7B GART ADPRM POLR3D PDE4B GUCY2F AK7 GUCY1B1 ADCY7 CANT1 NT5M GDA PDE4C ADCY5 AMPD1
Column: Table_1.xlsx-Table_S1-Unnamed_8
Caption: Specifically, we firstly obtained the gene lists reflecting these metabolic activities ( **Supplementary Table S1**)  Click here for additional data file

Genes (40): ACSS2 LDHB ALDH7A1 PKLR HAGHL LDHAL6B ACYP1 DLAT ACSS1 PKM ACOT12 PCK1 GRHPR MDH1 PCK2 ME2 DLD MDH2 AKR1B1 GLO1 ALDH9A1 ACYP2 LDHC ME3 PDHA2 LDHD PDHA1 ACACA ACACB PDHB LDHA LDHAL6A ALDH3A2 ACAT2 ACAT1 ALDH1B1 ALDH2 PC HAGH ME1
Column: Table_1.xlsx-Table_S1-Unnamed_9
Caption: Specifically, we firstly obtained the gene lists reflecting these metabolic activities ( **Supplementary Table S1**)  Click here for additional data file

Genes (52): GBE1 UGT2B17 GANC SI UGDH HK3 GCK ENPP3 GUSB UGT1A6 UGT2B7 TREH UXS1 G6PC1 UGT1A9 GYS2 HK2 UGT2A1 UGP2 PYGL UGT2B10 UGT2B15 UGT2B11 AMY1C AGL GYS1 HK1 AMY1A GBA3 UGT1A5 PGM2 UGT1A4 UGT2B28 UGT1A10 MGAM UGT1A3 AMY1B PGM1 G6PC2 UGT2A3 UGT1A7 GPI PYGB UGT1A8 AMY2B UGT2B4 UGT1A1 GAA PGM2L1 ENPP1 AMY2A PYGM
Column: Table_1.xlsx-Table_S1-Unnamed_10
Caption: Specifically, we firstly obtained the gene lists reflecting these metabolic activities ( **Supplementary Table S1**)  Click here for additional data file

Genes (14): PYCR1 GLUD1 GLUD2 OAT KYAT1 GOT2 GLUL GLS PYCR2 RIMKLA RIMKLB ALDH18A1 GLS2 PYCR3
Column: Table_1.xlsx-Table_S1-Unnamed_11
Caption: Specifically, we firstly obtained the gene lists reflecting these metabolic activities ( **Supplementary Table S1**)  Click here for additional data file

Genes (27): PHKG1 GYS2 GBE1 GAA PHKG2 PHKA2 GYG1 CALM1 GYS1 PGM1 PYGM PYGB PHKB NHLRC1 UBC PPP1R3C PHKA1 PGM2 GYG2 RPS27A PYGL UBB UGP2 PGM2L1 AGL EPM2A UBA52
Column: Table_1.xlsx-Table_S1-Unnamed_12
Caption: Specifically, we firstly obtained the gene lists reflecting these metabolic activities ( **Supplementary Table S1**)  Click here for additional data file

Genes (92): NUP58 TPR PFKL ALDOB FBP2 GCKR NUP37 PGM2L1 SLC25A13 PFKFB3 PGAM1 ENO3 G6PC3 ALDOA SEC13 MDH1 PPP2CB GCK NUP54 HK1 NUP35 PFKM ENO2 NUP155 PGK1 PFKFB2 BPGM PFKFB1 PRKACA PFKFB4 PPP2R1B PFKP NUP42 NUP205 PPP2R1A HK2 SLC25A1 GAPDH SLC37A1 ADPGK RAE1 PPP2R5D NUP160 PGP NUP153 AAAS POM121C NUP188 NUP62 ENO1 RANBP2 SLC25A11 GNPDA1 NUP98 PRKACB GPI PCK2 GNPDA2 NUP107 TPI1 G6PC2 SLC25A10 NUP50 PC PGK2 SEH1L FBP1 PKLR HK3 NDC1 NUP93 PGAM2 NUP133 GOT1 ALDOC SLC37A2 G6PC1 NUP85 MDH2 GAPDHS POM121 NUP43 PCK1 SLC37A4 NUP210 NUP214 NUP88 PKM PPP2CA GOT2 SLC25A12 PRKACG
Column: Table_1.xlsx-Table_S1-Unnamed_13
Caption: Specifically, we firstly obtained the gene lists reflecting these metabolic activities ( **Supplementary Table S1**)  Click here for additional data file

Genes (32): AGXT2 GLS2 GOT1 GOT2 ADSL GPT2 GLUD2 GLUL ASL ABAT DDO CPS1 ASS1 ALDH4A1 GAD2 GLS CAD ASPA IL4I1 ASNS ALDH5A1 GLUD1 GFPT2 PPAT AGXT ACY3 ADSS2 GPT GFPT1 NIT2 GAD1 ADSS1
Column: Table_1.xlsx-Table_S1-Unnamed_14
Caption: Specifically, we firstly obtained the gene lists reflecting these metabolic activities ( **Supplementary Table S1**)  Click here for additional data file

Genes (38): HSPA4 IFNA1 IFNA8 TGFB1 HSPA2 IFNA7 IFNB1 HSPA1A IFNA5 HSPA12A HSPA14 IFNA6 IFNA4 CXCL10 IFNA13 HSPA12B IFNA10 IFNA16 PDIA3 IFNW1 HSPA6 CALR HMGB1 HSPA5 IFNA21 HSPA13 HSPA9 ANXA1 IL10 IFNA14 IFNE HSPA1B HSP90AA1 HSP90AB1 HSPA8 IFNA17 IFNA2 HSP90B1
Column: Table_1.xlsx-Table_S2-Table_S2_The_signatures_of_seven_anti-tumor_immune_steps
Caption: Specifically, we firstly obtained the gene lists reflecting these metabolic activities ( **Supplementary Table S1**)  Click here for additional data file

Genes (36): IFNA6 TLR6 TLR10 HLA-A IFNA13 NT5C TLR9 IFNA17 TLR7 IFNA16 TLR1 CD40 TLR4 IFNA10 IFNA8 IFNA2 TAP1 TLR5 TLR3 IL13 IL1A B2M TLR8 IFNA14 IL10 IFNA4 IFNA21 TNF IL1B IL4 IFNA5 HMGB1 IFNA1 CD40LG IFNA7 TLR2
Column: Table_1.xlsx-Table_S2-Unnamed_2
Caption: Specifically, we firstly obtained the gene lists reflecting these metabolic activities ( **Supplementary Table S1**)  Click here for additional data file

Genes (58): SLAMF9 CD244 CD27 CD247 CD2 TNFRSF8 CD3G CD58 SLAMF6 SLAMF1 MICB TNFSF14 IL12A CD160 TNFRSF14 PDCD1LG2 KLRK1 TNFRSF18 HAVCR1 NECTIN3 CD40 CD28 LAIR1 PDCD1 MICA CRTAM TNFRSF9 TNFSF18 ICOS LGALS9 CD3E TIGIT CD70 CADM1 CD48 IL12B LAG3 TNFRSF25 CD40LG BTLA TNFSF15 VSIR CD3D CTLA4 TNFSF4 HAVCR2 IL2 CD226 TIMD4 TNFSF8 SLAMF7 TNFRSF4 SLAMF8 CD274 RAET1E RAET1G TNFSF9 ICOSLG
Column: Table_1.xlsx-Table_S2-Unnamed_4
Caption: Specifically, we firstly obtained the gene lists reflecting these metabolic activities ( **Supplementary Table S1**)  Click here for additional data file

Genes (38): CCL20 CXCL13 CCL4 CCL17 CCL19 CCL21 CSF1 CXCR2 CCL11 CXCR4 CCL1 CCL7 CCL28 CXCL5 CCR10 CXCL11 CCL3 CCL26 CXCL6 CCL2 CXCL2 CCR6 CXCL9 CCR5 CXCL3 CXCL16 CXCL8 CCR4 CCL5 CCL24 CXCL10 CCL22 CXCL1 CX3CL1 CXCR3 CXCR5 CXCL12 CCR7
Column: Table_1.xlsx-Table_S2-Unnamed_6
Caption: Specifically, we firstly obtained the gene lists reflecting these metabolic activities ( **Supplementary Table S1**)  Click here for additional data file

Genes (9): IRF5 EDNRB ITGB2 DNMT1 EZH2 STAT1 KLF2 ICAM1 VEGFA
Column: Table_1.xlsx-Table_S2-Unnamed_8
Caption: Specifically, we firstly obtained the gene lists reflecting these metabolic activities ( **Supplementary Table S1**)  Click here for additional data file

Genes (25): TNFSF4 CD28 BTLA CD40LG B2M TAP1 HLA-A CD40 MDM2 CTLA4 VTCN1 TP53 ICOSLG PDCD1LG2 TNFSF14 CD70 BIRC5 TNFRSF4 CD274 PDCD1 CD27 ICOS MAGEA4 TNFRSF9 TNFSF9
Column: Table_1.xlsx-Table_S2-Unnamed_10
Caption: Specifically, we firstly obtained the gene lists reflecting these metabolic activities ( **Supplementary Table S1**)  Click here for additional data file

Genes (25): BTLA VSIR ARG2 IDO1 MICB NOS1 CCL28 CXCL12 VTCN1 MICA GZMB PDCD1 CXCL8 PRF1 IDO2 LAG3 IL10 NOS3 HAVCR2 CCL2 SMC3 NOS2 ARG1 TGFB1 IFNG
Column: Table_1.xlsx-Table_S2-Unnamed_12
Caption: Specifically, we firstly obtained the gene lists reflecting these metabolic activities ( **Supplementary Table S1**)  Click here for additional data file

Genes (5): CD274 PDCD1LG2 VSIR LGALS9 NECTIN3
Column: Table_1.xlsx-Table_S5-Unnamed_1
Caption: Specifically, we firstly obtained the gene lists reflecting these metabolic activities ( **Supplementary Table S1**)  Click here for additional data file

Genes (11): TNFSF9 TNFSF14 ICOSLG TNFSF4 TNFSF18 TNFSF15 CD40 SLAMF1 TNFSF8 CD58 CD70
Column: Table_1.xlsx-Table_S5-Unnamed_2
Caption: Specifically, we firstly obtained the gene lists reflecting these metabolic activities ( **Supplementary Table S1**)  Click here for additional data file

Genes (10): FCRL1 FCRL3 CD79A RALGPS2 BTLA BANK1 CD79B BACH2 HVCN1 BLK
Column: Table_1.xlsx-Table_S5-Unnamed_3
Caption: Specifically, we firstly obtained the gene lists reflecting these metabolic activities ( **Supplementary Table S1**)  Click here for additional data file

Genes (259): IFNA14 IL32 IL2 IL31RA BMP5 CCR10 CCL28 IL36B IL27 XCL1 IL4I1 TNFAIP8 TNFRSF9 TNFRSF11B IFNGR1 ILF2 TNFSF13 TNFAIP3 IL18 CCL23 BMP2K BMP2 CCL4 CXCR2 IFNA16 IL17RD CX3CR1 IL17REL BMP1 BMP4 IL22 IL22RA2 TNFSF4 CXCR4 TNFRSF1A IFNA21 CCR2 TGFBR2 IL17D IL17RC CXCR5 IL23A CCL3 IL33R IL20 CXCL3 IFNA6 TGFBI ILK IL21R IL7R IL10RB IL1RAP IL36RN ILF3 IFNAR2 TNFRSF10C CCR9 CSF3R IL6 CCL7 BMP3 IL24 IL6ST IL9R IL2RA TNFSF14 CCL8 TNFRSF8 ILKAP IL16 CCR1 IL20RA CCR3 CCL1 IFNA2 TNFRSF21 IL3 CCL21 IL1B CCL15 TGFA CCR6 IL4R IL22RA1 XCL2 BMP10 CCL3L3 CXCL9 CXCL5 TNFSF12-TNFSF13 CXCL2 IL38 ILDR1 HACL2 TNFSF11 IL36R IL20RB IL23R BMP8B IL18RAP TNFRSF6B IL1A IL13RA1 TNF CXCL8 IL5 TNFSF13B CXCL16 IL1RN IL36G CCL24 IFNL2 IL17RB TNFRSF4 BMP8A CCL19 IL37 CCL4L1 IL9 TNFSF15 CXCR6 CCL3L1 TNFRSF12A CCL11 IL17B CXCL10 IFNGR2 CXCR1 CCL13 IL3RA CCL16 TGFB3 IL1R1 TNFSF12 CXCL6 CCL20 IL12A CXCL14 CCR5 IL18R1 BMP6 IL10 IL11 IL27RA TNFAIP2 IL18BP IFNLR1 TNFRSF10B TIPE1 CSF2 CCL25 IL15RA BMPR2 CXCR3 TNFRSF14 IL17F TNFRSF11A CCR7 IL1RAPL1 CXCL13 EPO CCL22 IFNW1 IFNA7 TGFB2 BMP7 IL25 CCRL2 CCL27 CXCL11 IL17RA TGFBRAP1 CCL26 CSF3 BMP15 CCL5 CSF1R TNFRSF17 IL1RAPL2 IFNA13 BMPER IL2RG IL17C TNFRSF10D IL1R2 CXCL17 TNFSF9 CSF2RB IL34 CCL2 IL17A TNFSF18 CCL18 CCR4 IL31 TNFRSF13C BMPR1A TNFSF8 TGFB1 IFNAR1 TPO IL12RB1 BMPR1B TNFAIP1 TNFSF10 IFNA8 IFNA17 TNFAIP6 IL6R IFNA1 TNFRSF25 IL26 CCL14 CXCL12 IFNA10 TNFRSF10A CSF2RA IL19 TIPE2 IL12RB2 IFNB1 IL17RE IL15 IL2RB IL36A NOCT IL33 IL21 EPOR TNFRSF19 CSF1 IFNL3 TGFBR3 IL13RA2 TGFBR1 IFNL1 IFNE IFNG TIPE3 TNFRSF13B TNFRSF1B CX3CL1 IFNA5 IL5RA IFNA4 TNFRSF18 ILDR2 IL7 CXCL1 IFNK IL12B CCR8 IL10RA IL13 CCL17 IL11RA TGFB1I1 IL4
Column: Table_1.xlsx-Table_S5-Unnamed_4
Caption: Specifically, we firstly obtained the gene lists reflecting these metabolic activities ( **Supplementary Table S1**)  Click here for additional data file

Genes (47): LAG3 VSIR VTCN1 PDCD1 TNFRSF25 TNFRSF18 TNFSF9 LGALS9 BTNL2 CD276 CD28 CD160 TNFRSF4 CD48 ADORA2A TNFSF14 TNFRSF14 CD86 KIR3DL1 TNFSF18 TNFRSF9 IDO2 CD244 CD200R1 PDCD1LG2 TMIGD2 HAVCR2 NRP1 CD200 CD274 CD44 BTLA CTLA4 TIGIT TNFSF4 CD80 TNFRSF8 CD70 LAIR1 CD40 CD40LG ICOSLG ICOS CD27 IDO1 TNFSF15 HHLA2
Column: Table_1.xlsx-Table_S5-Unnamed_6
Caption: Specifically, we firstly obtained the gene lists reflecting these metabolic activities ( **Supplementary Table S1**)  Click here for additional data file

Genes (20): HLA-DMB HLA-DRB5 HLA-E HLA-C HLA-DMA HLA-DQB2 HLA-F HLA-DRB1 HLA-DPA1 HLA-B HLA-DQA2 HLA-G HFE HLA-A HLA-DRA HLA-DQB1 HLA-DPB1 HLA-DQA1 HLA-DOB HLA-DOA
Column: Table_1.xlsx-Table_S5-Unnamed_9
Caption: Specifically, we firstly obtained the gene lists reflecting these metabolic activities ( **Supplementary Table S1**)  Click here for additional data file

Genes (15): PRF1 CD8B GNLY STAT1 IFNG CXCL10 IL12B IRF1 CXCL9 CD19 TBX21 GZMB CXCL13 CCL5 IL12A
Column: Table_1.xlsx-Table_S5-Unnamed_11
Caption: Specifically, we firstly obtained the gene lists reflecting these metabolic activities ( **Supplementary Table S1**)  Click here for additional data file

Genes (9): TM4SF19 MMP9 HS3ST2 CD68 CLEC5A CYBB GPNMB FUCA1 LGMN
Column: Table_1.xlsx-Table_S5-Unnamed_12
Caption: Specifically, we firstly obtained the gene lists reflecting these metabolic activities ( **Supplementary Table S1**)  Click here for additional data file

Genes (9): SELL MNDA PADI4 KDM6B HSD17B11 MEGF9 EVI2B TRANK1 NLRP12
Column: Table_1.xlsx-Table_S5-Unnamed_15
Caption: Specifically, we firstly obtained the gene lists reflecting these metabolic activities ( **Supplementary Table S1**)  Click here for additional data file

Genes (40): OAS2 CD276 ITGA2 ANXA1 TNFRSF12A MX1 CXCL9 CCND1 ICAM1 BST2 TIRAP SCARB1 NOX1 MX2 CD44 BLNK OAS3 IFITM3 ISG15 CXCL10 IFIT3 RETNLB PPARG PTGES AIM2 LGMN PLA2G2D CD14 REL IL33 PLAT PLAUR MMP7 IFIT1 IFIT2 PLA2G2A OAS1 IL1RN HMOX1 TLR2
Column: Table_1.xlsx-Table_S5-Unnamed_17
Caption: Specifically, we firstly obtained the gene lists reflecting these metabolic activities ( **Supplementary Table S1**)  Click here for additional data file

Genes (10): GZMB IRF7 IRF8 PHEX CXCR3 CLEC4C PTCRA PLD4 LILRA4 IL3RA
Column: Table_1.xlsx-Table_S5-Unnamed_18
Caption: Specifically, we firstly obtained the gene lists reflecting these metabolic activities ( **Supplementary Table S1**)  Click here for additional data file

Genes (10): CD160 LAG3 CD274 BTLA CD244 TIGIT VSIR LAIR1 CTLA4 HAVCR2
Column: Table_1.xlsx-Table_S5-Unnamed_19
Caption: Specifically, we firstly obtained the gene lists reflecting these metabolic activities ( **Supplementary Table S1**)  Click here for additional data file

Genes (13): TNFRSF8 TNFRSF25 CD226 CD27 TNFRSF4 TNFSF14 CD2 ICOS TNFRSF18 TNFRSF9 CD28 CD40LG SLAMF1
Column: Table_1.xlsx-Table_S5-Unnamed_20
Caption: Specifically, we firstly obtained the gene lists reflecting these metabolic activities ( **Supplementary Table S1**)  Click here for additional data file

Genes (8): TBX21 CD38 CTLA4 CSF2 IL12RB2 LTA STAT4 IFNG
Column: Table_1.xlsx-Table_S5-Unnamed_23
Caption: Specifically, we firstly obtained the gene lists reflecting these metabolic activities ( **Supplementary Table S1**)  Click here for additional data file

Genes (6): IL26 PMCH GATA3 LAIR2 SMAD2 CXCR6
Column: Table_1.xlsx-Table_S5-Unnamed_24
Caption: Specifically, we firstly obtained the gene lists reflecting these metabolic activities ( **Supplementary Table S1**)  Click here for additional data file

Genes (119): MFNG TRAT1 LAT CCR7 KLHL6 MS4A6A ARHGAP25 TCL1A MAL DOK2 SIT1 PRKCQ TARP PTPRC HCST CD38 PAX5 ARHGAP30 GZMK TBC1D10C CD28 CD79A LCK LILRB1 CD6 CFHR1 SH2D1A DOCK2 HCLS1 GIMAP7 IL10RA SPNS1 PLEK ICOS INPP5D IFFO1 GIMAP5 CD2 GIMAP6 SELL ITK CLEC2D LAX1 SLAMF1 PAG1 MS4A1 F5 MZB1 TNFRSF4 PRKCB CD27 PLAC8 CYBB DOCK11 KLRK1 CD247 CD3G NCKAP1L PVRIG XCL1 TLR1 CD86 CCL5 SIRPG SASH3 IRF4 CD53 MPEG1 THEMIS2 LCP2 CST7 NCF4 RIPOR2 CCR2 VAMP5 ARHGAP9 ITM2C FYB1 GLYR1 ARHGAP15 IL2RB IL16 LY9 GPR171 CORO1A CSF2RB CD40 SLAMF6 SELPLG IL7R PARVG LPXN GIMAP4 IKZF1 EVI2B P2RY8 ITGA4 CD3D ACAP1 STK10 GPR18 XCL2 FCRL3 CD8A TIGIT IL2RG CD48 FCRL5 TRAF3IP3 KLRD1 CD3E PTPRCAP NLRC3 GPSM3 CFH TBX21 CD52 STAT4 PIK3CD
Column: Table_1.xlsx-Table_S5-Unnamed_25
Caption: Specifically, we firstly obtained the gene lists reflecting these metabolic activities ( **Supplementary Table S1**)  Click here for additional data file

Genes (70): LAYN NFE2L3 CASP1 NPTN TMEM184C NDFIP2 CSF1 LEPROT LAX1 RRAGB KSR1 CTSC PTPRJ ANKRD10 SLC35F2 ADAT2 RNF145 ERI1 NFAT5 TMT1A CCR8 CADM1 JAK1 TMPRSS6 BATF CTLA4 ENTPD1 ACSL4 LAPTM4B BCL2L1 GCNT1 AHCYL1 ADPRH IL1R1 CHRNA6 NETO2 TRAF3 SOCS2 LIMA1 CHST7 SSH1 ICOS IKZF2 TNFRSF4 LTA CD177 GRSF1 HTATIP2 CD274 LY75 TFRC ZBTB38 NAB1 IL12RB2 FKBP1A SSTR3 ACP5 MAGEH1 HS3ST3B1 TNFRSF18 CSF2RB HSDL2 VDR IL21R TIGIT THADA CHST2 IL1R2 ZNF282 ETV7
Column: Table_1.xlsx-Table_S5-Unnamed_26
Caption: Specifically, we firstly obtained the gene lists reflecting these metabolic activities ( **Supplementary Table S1**)  Click here for additional data file

Genes (10): RSAD2 IRF7 TNFSF10 IFIT1 IFIT3 MX1 IFIT2 DDX4 MX2 ISG20
Column: Table_1.xlsx-Table_S5-Unnamed_27
Caption: Specifically, we firstly obtained the gene lists reflecting these metabolic activities ( **Supplementary Table S1**)  Click here for additional data file

Paper: PMC9282908
